Paper: PMC6703137
Source: Rummagene, which extracts columns of genes from supplementary tables. Genes are given as human symbols even where the study used another organism, and not in the table's order.

Column: fimmu-10-01949.nxml--cis-eQTL_blood
Genes (41): SLC11A1, AOAH, AMT, INTS10, ZNF142, CSGALNACT1, RALA, WLS, KLHDC8B, CRISPLD2, APEH, HYAL3, NICN1, PRKAG3, UBA7, LGR6, CNOT9, RBM6, TCTA, CRELD1, BRK1, STK36, FANCD2, USP37, IFRD2, INKA1, MON1A, PTPN7, CYP27A1, BCS1L, MST1, QRICH1, IRAK2, TTLL4, NAPG, URB1, IMMP2L, KIAA0513, CDK13, VIL1, DGKQ
